Paper: PMC9500761
Gene lists read by software from the paper's tables and supplementary files (Rummagene). Names were converted to human gene symbols, whatever the organism studied; row order is not kept.

Column: materials-15-06187.nxml--Number
Caption: **Table 2**  The WPG and AD of unmodified veneer and FA-modified veneersControl group (RV)G1G2G3G4G5G6G7G8
Genes (6): GPANK1 C6orf47 PRB3 CLIC1 MSH5 BAG6
